Paper: PMC5601134
Source: Rummagene, which extracts columns of genes from supplementary tables. Genes are given as human symbols even where the study used another organism, and not in the table's order.

Column: oncotarget-08-60223-s002.xlsx-SI_Table_S10-SI_Table_S10
Caption: and 778 (24 hours); phospho-proteins: 1 (30 minutes) and 287 (24 hours)) (Figure 2A, **Supplementary Table 5**)
Genes (339): ACTR3, ADD1, ADD2, ADRM1, AFAP1, AFDN, AKAP12, ALB, AMPH, ANK2, API5, APMAP, ARCN1, ARHGAP21, ARHGDIA, ARHGEF12, ARHGEF2, ARID1A, ARID1B, ASH2L, ATAT1, ATCAY, ATG4B, ATP5PO, BASP1, BCLAF1, BCR, BIN1, BRD3, CAMSAP1, CANX, CAPRIN1, CARM1, CBX3, CCDC6, CCDC88A, CDC42EP4, CDH2, CDKN2AIP, CDS2, CDV3, CEP170, CHL1, CHMP5, CHTOP, CLASP1, CLASP2, CMIP, CNOT12, CNOT3, CNTN2, COPS8, COX5A, CPSF4, CRACD, CSNK1E, CSTF2, CTIF, CTNND2, CTSB, CTTN, CWC15, CYB5A, DAB2IP, DCLK1, DCTN3, DCTN6, DEK, DNM1, DNMT3A, DPYSL2, DPYSL3, DPYSL5, EEA1, EIF3C, EIF3G, EIF4B, EIF4G2, EIF4G3, EIF5B, ELAVL1, ENAH, EPS15L1, FABP5, FADS2, FAHD1, FAM107B, FAM171A2, FASN, FIP1L1, FKBP1A, FMN2, FNBP1L, GAP43, GATAD2B, GBA1, GDPD1, GFPT1, GLO1, GNB2, GOT2, GPC2, GPHN, GSTP1, GTF2I, H2AX, H3C15, H4C1, HCFC1, HDAC6, HDGF, HDGFL2, HECTD4, HGS, HINT1, HMGB3, HNRNPA3, HNRNPC, HNRNPK, HOMER3, HSP90AA1, HTATSF1, IGF2R, IGSF3, IK, INA, INPP5F, IRF2BPL, JPT1, KBTBD11, KHDRBS1, KIF1A, KIF21A, KIF21B, KLC2, KLC4, KRT1, KRT10, KTN1, LAMTOR1, LBR, LEO1, LIMCH1, LMNB1, LMTK3, LRRC47, LSAMP, LSM14B, LSM6, MACF1, MAD1L1, MAP1A, MAP1B, MAP2, MAP4, MAP7D1, MAPK1, MAPK3, MAPT, MARCKS, MARCKSL1, MCM2, MCM4, MCM5, MCM6, MECP2, MED13L, MEX3A, MLEC, MOGS, MSH6, MTA1, MTCL3, MTDH, MYH9, NACAD, NAP1L1, NASP, NAV1, NAXE, NCAM1, NCAPD2, NECAP1, NEO1, NIPBL, NLN, NOLC1, NOVA1, NSFL1C, NUCKS1, NUP214, NUP98, PALM, PARK7, PARP1, PCBP2, PCLO, PCNA, PCNP, PDAP1, PDCD5, PDPK1, PDS5B, PFDN5, PFKM, PGK1, PGM2L1, PGRMC1, PHF2, PHF5A, PHF6, PHIP, PICALM, PITPNA, PKIA, PLCG1, PNN, POGZ, PON2, PPIL4, PPM1B, PPP1R18, PPP2CA, PPP3CA, PPT1, PRKAR2A, PRKAR2B, PRKDC, PRPF3, PSMA3, PSMA6, PSMB3, PSMB5, PSMB6, PTBP2, PTMS, RAB6B, RBM15, RBM25, RBMX, RCOR2, RHOA, RNF214, ROBO1, RPL30, RPRD2, RPS23, RPS3A, RTN4, RUFY3, SACM1L, SAFB, SARNP, SCAMP1, SCRIB, SEC16A, SEPTIN5, SEPTIN6, SERBP1, SFPQ, SMARCB1, SMC2, SNCG, SNRPA, SNRPD1, SNRPD3, SNW1, SPTBN2, SRGAP3, SRPRB, SRRM1, SRRM2, SRSF11, SRSF9, STAM, STAU2, STMN1, STOML2, STRIP1, STT3B, STX7, SUB1, SURF4, SYN1, SYNRG, TAF15, TCOF1, TERF2IP, THRAP3, THSD7A, TIA1, TMA7, TMED10, TMPO, TMX3, TNIK, TP53BP1, TP53I11, TPT1, TRIM28, TSC2, TSC22D1, TSFM, TTI1, TUBA1B, TWF2, TXNDC17, TYMS, U2AF1, U2SURP, UBA5, UBAP2L, UBE2N, UBE2O, UBQLN1, UBXN1, UBXN7, UPF3B, USP24, USP47, VAMP2, VPS4B, WBP11, WDR18, WIPF2, WTAP, WWP2, XRN2, YARS2, YWHAB, YWHAH, YWHAZ, ZC2HC1A, ZC3H4, ZMYM2, ZMYND8, ZNF428, ZNF462, ZNF618
